Source: Rummagene, which extracts columns of genes from supplementary tables. Genes are given as human symbols even where the study used another organism, and not in the table's order.

Genes (10): RB1, SAE1, TFDP1, CORO1C, PSMD11, KPNA2, JOSD1, CDC42, NUP62, TAF15
Column: DataSheet_1.docx-0-Name
Caption: the visualization of sample similarity based on the top 1000 most variable probes ( **Supplementary Figure 1**)  Click here for additional data file

Paper: PMC10014535
